Source: Rummagene, which extracts columns of genes from supplementary tables. Genes are given as human symbols even where the study used another organism, and not in the table's order.

Genes (6): C2, C3, C4A, C5, C6, C7
Column: v1.xml-TABLE_7-Name

Paper: PMC13812646
